Gene lists read by software from the paper's tables and supplementary files (Rummagene). Names were converted to human gene symbols, whatever the organism studied; row order is not kept.

Genes (25): HP, NDC80, BMPER, TEX12, AQP4, SLC2A5, TFDP2, FABP5, BRCA2, FGL1, NCAPG, FIBIN, CCNDBP1, EID1, AQP1, CGREF1, KIF2C, UBE2C, PIGR, MND1, SFN, TXNRD1, SLC11A1, PTGER3, HMGB1
Column: 1471-2164-15-59.pdf-8-Gene_symbol

Genes (30): WT1, ORC1, STMN2, VWA5A, HMMR, CRISPLD2, ACTG2, UNC50, MEST, CA4, SELL, MX1, PEG3, DPT, PAIP2, HPGD, DCN, JRKL, CA3, CDC42EP5, SORBS2, COL1A1, PHAX, MFAP5, VWF, ADH1A, RRAGD, TOP2A, P4HA1, NIN
Column: 1471-2164-15-59.pdf-9-CLTA

Genes (29): ZNF45, FOS, UBE2Z, MALL, SLC27A2, KCTD12, TUT7, SLC30A1, NPNT, OPA1, ATMIN, IGK, PLA2G2A, SLC38A10, CD1E, NFE2L1, FGFR2, AGPAT1, KLF6, SEMA3G, SPINK5, CARD6, MMRN1, S100A8, RNF130, EHD3, PERP, PCOLCE2, TRD
Column: 1471-2164-15-59.pdf-10-ACSL4

Genes (20): SLC43A1, LMNB1, NUDT19, HSD11B2, EIF5, EPSTI1, CCDC82, NOP10, FNDC3B, DOCK11, ARL4C, FAP, CCSER2, CNN1, IDO1, GBP4, FBP2, FABP4, VCL, INHBB
Column: 1471-2164-15-59.pdf-11-ACSM1

Genes (9): FABP4, VCL, HMMR, VEGFA, VWF, SLC27A2, COL1A1, FABP5, ACSL4
Column: 1471-2164-15-59.pdf-13-Gene

Paper: PMC3906094
